Paper: PMC10134735
Gene lists read by software from the paper's tables and supplementary files (Rummagene). Names were converted to human gene symbols, whatever the organism studied; row order is not kept.

Column: 41580_2023_Article_604.nxml--Protein
Caption: cell line to identify the flippase that functions at the plasma membrane and identified ATP**1**  Mammalian flippases and scramblasesP4-ATPasesATP8A1ATP8A2ATP8B1ATP8B2ATP8B3ATP8B4ATP9AATP9BATP10A(also known as ATP10C)ATP10BATP10DATP11AATP11BATP11CTMEM16 scramblasesTMEM16A (also known as anoctamin 1)TMEM16BTMEM16CTMEM16DTMEM16ETMEM16FTMEM16GTMEM16HTMEM16JTMEM16KXKR scramblasesXKXKR2XKR3XKR4XKR5XKR6XKR7XKR8XKR9
Genes (31): ANO10 ANO2 ANO3 ANO4 ANO5 ANO6 ANO7 ANO8 ANO9 ATP10B ATP10D ATP11A ATP11B ATP11C ATP8A1 ATP8A2 ATP8B1 ATP8B2 ATP8B3 ATP8B4 ATP9A ATP9B XK XKR3 XKR4 XKR5 XKR6 XKR7 XKR8 XKR9 XKRX
